Gene lists read by software from the paper's tables and supplementary files (Rummagene). Names were converted to human gene symbols, whatever the organism studied; row order is not kept.

Genes (48): SVEP1, OR4E2, ANKK1, SPATA16, SPATA45, EPCAM, OR13C9, OR13C5, TMEM132C, OR2T2, TPTE, KRT40, RNLS, TINAG, WWC2, ABCB11, HINFP, DYNC2LI1, LCE5A, MMRN2, BBS12, CWF19L2, ZNF626, MMP27, CCHCR1, ART4, PM20D1, ALPK2, OR10G2, KIF20B, KRTAP19-4, C12orf60, ACBD3, NPAS2, EFS, TMED5, EDN1, CYP21A2, AAK1, NSUN4, DHRS4, DNAAF11, OR13C2, KLHL33, CSNK1A1L, CFAP251, FHAD1, TMEM71
Column: 41598_2019_Article_49409.nxml--Gene_name
Caption: Table **4**  Variants identified in non-affected subjectsRecessive Inheritance ModelAAK1ABCB11ALG1LC1orf227CD5CPB2CSNK1A1LHLA-CHLA-DQB1KRTAP19-4LCE5AMMRN2NFATC4PM20D1RTP1SIM2TINAGTMED5TMEM173TPTEZC3H13Dominant Inheritance ModelACBD3ALPK2ANKK1ART4BBS12C12orf60CCDC144NLCCHCR1CD200CWF19L2CYP21A2DHRS4DYNC2LI1EDN1EFSEPCAMFHAD1HINFPHLA-DRB1KIF20BKLHL33KRT40LRRC6MCCD1MICBMMP27NOS2NPAS2NPY4RNRG3NSUN4NUMBLOR10G2OR13C2OR13C5OR13C9OR2T2OR4E2PRDM1PSMD9RNLSSPATA16SVEP1TMEM132CTMEM71WDR66WWC2ZNF626

Genes (14): TMPRSS5, TSPAN8, MS4A14, HJURP, THSD7B, SLC22A16, FRMD1, AKNA, KNG1, DNTTIP2, MIB2, KLHL3, IFIH1, RTP2
Column: 41598_2019_49409_MOESM1_ESM.doc-2-Gene_Symbol
Caption: description of WES statistic, coverage and type of variants is shown on Supplementary Tables **S1**  Supplementary file 1

Genes (18): CPB2, ABCB11, ZC3H13, PM20D1, AAK1, TPTE, SIM2, SPATA45, MMRN2, NFATC4, CD5, TMED5, CSNK1A1L, TINAG, HLA-DQB1, KRTAP19-4, RTP1, LCE5A
Column: 41598_2019_49409_MOESM1_ESM.doc-3-Gene_Symbol
Caption: description of WES statistic, coverage and type of variants is shown on Supplementary Tables **S1**  Supplementary file 1

Genes (21): ACBD3, PCDH12, L3MBTL4, VSTM4, ALAD, MKI67, APEX1, LIPK, HSD17B4, PRDM16, TBC1D26, TRIM16, MS4A12, PIK3AP1, ZNF286A, LRCH4, DRC9, KLC2, EGFL8, TSPYL1, PPT2
Column: 41598_2019_49409_MOESM1_ESM.doc-4-Gene_name
Caption: description of WES statistic, coverage and type of variants is shown on Supplementary Tables **S1**  Supplementary file 1

Genes (49): EFS, NRG3, WWC2, ART4, CFAP251, TMEM132C, KIF20B, KRT40, DYNC2LI1, CWF19L2, PRDM1, CD200, RNLS, NPAS2, NPY4R, OR13C9, ALPK2, NSUN4, ANKK1, PSMD9, C12orf60, DHRS4, SVEP1, SPATA16, BBS12, NOS2, MICB, EPCAM, TMEM71, OR10G2, DNAAF11, HLA-DQB1, NUMBL, OR2T2, EDN1, HLA-C, OR4E2, ACBD3, MMP27, KLHL33, CYP21A2, MCCD1, CCHCR1, HINFP, HLA-DRB1, FHAD1, OR13C2, OR13C5, ZNF626
Column: 41598_2019_49409_MOESM1_ESM.doc-5-Gene_name
Caption: description of WES statistic, coverage and type of variants is shown on Supplementary Tables **S1**  Supplementary file 1

Paper: PMC6739380
